Paper: PMC12015377
Gene lists read by software from the paper's tables and supplementary files (Rummagene). Names were converted to human gene symbols, whatever the organism studied; row order is not kept.

Column: Supplementary_Data2.xlsx-Table_SIII-Table_SIII_The_correlation_analysis_between_DDX46_expression_and_several_immune_checkpoints_in_lung_adenocarcinoma
Genes (7): CTLA4, DDX46, HAVCR2, LAG3, PDCD1, PDCD1LG2, TIGIT

Column: Supplementary_Data2.xlsx-Table_SIII-Unnamed_1
Genes (7): CD274, CTLA4, HAVCR2, LAG3, PDCD1, PDCD1LG2, TIGIT

Column: Supplementary_Data2.xlsx-Table_SIV-Table_SIV_The_correlation_analysis_between_DDX46_expression_and_several_chemokines_in_lung_adenocarcinoma
Genes (40): CCL11, CCL13, CCL14, CCL15, CCL16, CCL17, CCL18, CCL19, CCL2, CCL20, CCL21, CCL22, CCL23, CCL24, CCL25, CCL26, CCL28, CCL3, CCL4, CCL5, CCL7, CCL8, CX3CL1, CXCL1, CXCL10, CXCL11, CXCL12, CXCL13, CXCL14, CXCL16, CXCL17, CXCL2, CXCL3, CXCL5, CXCL6, CXCL8, CXCL9, DDX46, XCL1, XCL2

Column: Supplementary_Data2.xlsx-Table_SIV-Unnamed_1
Genes (40): CCL1, CCL11, CCL13, CCL14, CCL15, CCL16, CCL17, CCL18, CCL19, CCL2, CCL20, CCL21, CCL22, CCL23, CCL24, CCL25, CCL26, CCL28, CCL3, CCL4, CCL5, CCL7, CCL8, CX3CL1, CXCL1, CXCL10, CXCL11, CXCL12, CXCL13, CXCL14, CXCL16, CXCL17, CXCL2, CXCL3, CXCL5, CXCL6, CXCL8, CXCL9, XCL1, XCL2
